Source: Rummagene, which extracts columns of genes from supplementary tables. Genes are given as human symbols even where the study used another organism, and not in the table's order.

Genes (1917): AAK1, ABCA1, ABCB5, ABCG2, ABCG4, ABHD14A, ABHD17A, ABHD17C, ABL2, ABR, ABRAXAS2, ACADSB, ACAN, ACAT1, ACBD3, ACBD6, ACIN1, ACKR4, ACSL1, ACSL6, ACTR1B, ACTR2, ACVR1, ACVR1C, ACVR2A, ACVR2B, ACVRL1, ADAM10, ADAM23, ADAM30, ADAM32, ADAMTS17, ADAMTS5, ADAMTS6, ADAMTS9, ADAMTSL3, ADCY1, ADCY6, ADCYAP1, ADD3, ADGRA1, ADGRE3, ADGRF3, ADGRL4, ADRA1B, AFF4, AFG2A, AGAP2, AGO1, AGO2, AGO3, AGPAT5, AGXT, AHCYL1, AHCYL2, AHI1, AHR, AIG1, AIPL1, AK9, AKAIN1, AKAP11, AKAP13, AKIRIN1, AKR1D1, AKT3, ALCAM, ALDH1A2, ALDH1A3, ALG10, ALG10B, ALPG, AMD1, AMMECR1, AMMECR1L, AMOT, ANGPTL1, ANK2, ANK3, ANKEF1, ANKFY1, ANKH, ANKRD12, ANKRD13B, ANKRD13C, ANKRD23, ANKRD27, ANKRD34A, ANKRD44, ANKRD49, ANKRD52, ANKUB1, ANO3, ANO6, AP1G1, AP3M1, AP4M1, APBB2, APC, APLF, APLN, APLP2, APOBEC3F, APPBP2, APPL1, AREL1, ARF6, ARFGEF1, ARFIP1, ARGLU1, ARHGAP12, ARHGAP19, ARHGAP26, ARHGAP42, ARHGAP6, ARHGEF2, ARHGEF26, ARHGEF28, ARHGEF39, ARID2, ARID3B, ARID4A, ARID4B, ARIH1, ARK2C, ARL16, ARL17A, ARL2, ARMC8, ARMH4, ARNT2, ARPP19, ARRDC3, ARSK, ASAP3, ASB15, ASIC1, ASPH, ASTN2, ATAD2, ATAD2B, ATE1, ATF7IP, ATG14, ATG9A, ATL1, ATL3, ATP10A, ATP11A, ATP11B, ATP11C, ATP1B1, ATP1B3, ATP2A3, ATP2B1, ATP6V0A2, ATP6V1G3, ATP8A2, ATP8B2, ATRX, ATXN1, ATXN2, ATXN3, ATXN7, ATXN7L1, ATXN7L3, AUTS2, AXIN2, B4GALNT1, B4GALT3, BAAT, BACC1, BACH2, BAD, BAZ1A, BAZ2A, BAZ2B, BBX, BCL10, BCL11A, BCL11B, BCL2L11, BCL2L13, BCL7A, BCORL1, BDNF, BEX3, BICD2, BIRC5, BLOC1S5, BLTP1, BOD1L2, BORA, BPIFB2, BPTF, BRCA1, BRD2, BRINP3, BRK1, BRMS1L, BRPF3, BRWD1, BRWD3, BSDC1, BTBD1, BTBD3, BTD, BTF3L4, BTG2, BTN1A1, BTRC, BUB1, C11orf58, C14orf119, C15orf40, C1QTNF6, C1orf162, C1orf52, C20orf202, C2CD2, C2CD4B, C2orf42, C2orf68, C3orf70, C4orf33, C5orf47, C5orf63, C9orf72, C9orf78, CA6, CA7, CAAP1, CACNA1D, CACNA1E, CACNA2D2, CACNB2, CACNB4, CACYBP, CADM2, CADM3, CALB1, CALN1, CALU, CAMK1D, CAMK2A, CAMK2G, CAMKK2, CAMKV, CAMSAP2, CAMTA1, CARD10, CASK, CASP7, CBL, CBLL1, CBLN2, CBS, CBX5, CBX7, CCAR1, CCDC121, CCDC32, CCDC34, CCDC62, CCDC71L, CCDC83, CCDC85A, CCDC88A, CCK, CCNB3, CCNE1, CCNT1, CCP110, CCPG1, CD79A, CD80, CDC42EP3, CDC42SE2, CDH18, CDH20, CDIN1, CDK13, CDK14, CDK17, CDK18, CDK5R2, CDK6, CDK8, CDKN2A, CDKN2AIP, CDO1, CDS1, CDYL2, CEBPA, CEBPB, CELF3, CELF4, CENPI, CENPK, CEP128, CEP350, CEP43, CEP44, CERS6, CETN2, CFAP210, CFAP300, CFAP90, CFAP97, CFHR5, CFL2, CFTR, CGGBP1, CHD1, CHD7, CHFR, CHL1, CHMP1A, CHMP2B, CHST1, CHST8, CHUK, CLASP2, CLCC1, CLCN5, CLDN9, CLEC7A, CLOCK, CLTC, CLXN, CMKLR1, CMTM4, CMTM8, CMTR2, CNNM3, CNOT2, CNOT6, CNOT7, CNTFR, CNTN1, CNTN3, CNTN5, COA5, COCH, COL11A1, COL15A1, COL19A1, COL1A1, COL25A1, COL2A1, COL3A1, COL4A1, COL5A1, COL5A2, COL5A3, COL6A3, COL7A1, COLEC11, COLGALT1, COLGALT2, COMMD3-BMI1, COP1, COX20, CPEB1, CPEB2, CPOX, CPSF4, CPSF6, CPT1A, CREB1, CREB3L2, CREB5, CREBRF, CREBZF, CRELD1, CRELD2, CREM, CRIPT, CRISP1, CRK, CRLF3, CROT, CSMD1, CSNK1G3, CSPG4, CST8, CTAGE4, CTAGE8, CTAGE9, CTDSPL, CTSS, CTTN, CUEDC1, CWC25, CWC27, CWF19L1, CXADR, CXCL11, CXCR4, CXXC4, CXXC5, CYB561A3, CYBRD1, CYP20A1, CYREN, CYSRT1, DAAM1, DAAM2, DAB2IP, DAG1, DAZ1, DAZ2, DAZ3, DAZ4, DBT, DCAF12, DCAF13, DCAF15, DCAF7, DCBLD2, DCC, DCLK1, DCUN1D1, DCUN1D4, DCUN1D5, DDAH1, DDHD1, DDI2, DDO, DDX3X, DDX4, DENND10, DENND1B, DENND5B, DEPDC4, DESI1, DGKH, DHRS12, DHRSX, DHX15, DICER1, DIDO1, DIO2, DIP2B, DIP2C, DISC1, DLD, DLG5, DLK1, DLL1, DLL3, DMAC1, DMD, DMPK, DMXL1, DMXL2, DNAH5, DNAJC18, DNAJC30, DNAJC6, DNAL1, DNMT3A, DOLPP1, DOT1L, DPH3, DPP10, DR1, DRAM1, DVL1, DVL3, DYNC1LI2, DYNLT1, DZIP1, E2F1, E2F5, E2F7, EBF1, EBF2, EBF3, ECT2, ECT2L, EDC3, EDEM1, EDIL3, EDN1, EDRF1, EFCAB11, EGLN2, EGR2, EHF, EIF2AK3, EIF4EBP1, EIF4G2, EIF5A2, ELAPOR2, ELAVL1, ELAVL2, ELAVL4, ELF1, ELL2, ELMOD2, ELOVL2, EMCN, EME1, EMX2, EN1, ENAH, ENO4, ENPP1, ENPP5, ENSA, ENTPD3, EP300, EPC2, EPDR1, EPHA4, EPHA5, EPHA7, EPHB2, EPM2AIP1, ERBIN, ERCC6, ERFE, ERG, ERLIN2, ESRP1, ESYT2, ETFRF1, ETS1, ETV6, EVI2A, EXOC3L2, EXOC5, EXOC7, EXOC8, EYA1, EYA4, EZH1, F3, F8A1, FADS1, FAF2, FAIM2, FAM117A, FAM120A, FAM120C, FAM131B, FAM135A, FAM13A, FAM13C, FAM161A, FAM167A, FAM171A1, FAM222B, FAM228A, FAM237A, FAM53C, FAM76A, FAM89B, FANCA, FASN, FBLN1, FBN1, FBN2, FBXL16, FBXL20, FBXO11, FBXO21, FBXO22, FBXO27, FBXO28, FBXO3, FBXO30, FBXO32, FBXO33, FBXO41, FBXO6, FBXW10B, FBXW11, FBXW2, FBXW7, FCHO2, FCRL1, FCRL4, FDX2, FEM1C, FGB, FGF12, FGF14, FGF2, FGF7, FGFR2, FHIP2A, FHOD3, FIGN, FKBP1B, FLOT2, FLRT3, FLT1, FMN1, FMO5, FMOD, FMR1, FNDC3A, FNDC3B, FOS, FOXA3, FOXD3, FOXD4L5, FOXF2, FOXJ1, FOXN3, FOXO3, FOXP1, FOXP2, FOXR2, FPR2, FRMD5, FRS2, FSBP, FUS, FUT8, FUT9, FXR2, FXYD6, FYCO1, FYTTD1, FZD2, FZD4, G2E3, G6PC3, GAB1, GABBR2, GABRB2, GABRG1, GABRG2, GAD2, GALNT1, GALNT10, GALNT15, GALNT3, GALR1, GAN, GAREM1, GASK1B, GATA2, GATA6, GBP1, GCC2, GCH1, GDAP1L1, GDF10, GDF6, GDNF, GFOD2, GFRA1, GGNBP2, GID4, GIPC3, GIT2, GLCE, GLDC, GLIS3, GLOD4, GLYR1, GNAL, GNAQ, GNG10, GNG12, GNPAT, GOLGA3, GOLGA6C, GOLM1, GOPC, GOSR2, GPALPP1, GPAM, GPAT3, GPATCH3, GPCPD1, GPI, GPM6A, GPN3, GPR137C, GPR173, GPR37, GPR6, GPR63, GPRC5B, GPX4, GRIA2, GRIA3, GRIA4, GRIN2A, GRIN2D, GRIP1, GRK2, GSG1, GSK3B, GTF2A1, GTF2A2, GTF3C3, GUCY1A2, GULP1, GXYLT1, HABP4, HAGH, HAND1, HAND2, HAPLN1, HAPSTR1, HAS2, HAS3, HAUS5, HBP1, HCN3, HECA, HECW2, HERC6, HERPUD2, HFE, HIBADH, HIC1, HIF3A, HIPK1, HIPK2, HIPK3, HIVEP1, HIVEP3, HMBS, HMGB2, HNF4G, HNMT, HNRNPD, HOOK1, HOOK3, HOXA13, HOXA2, HOXA3, HOXB9, HOXC8, HOXD10, HOXD8, HPS5, HPSE2, HR, HS2ST1, HSD17B11, HSF5, HYCC1, ICOS, IFT122, IGDCC4, IGF1, IGF2BP3, IGFBP3, IGFBP5, IGFBPL1, IGSF11, IKZF2, IL13, IL18RAP, IL7R, INHBC, INO80D, INPP5A, INTS6, IPO7, IQGAP1, IQSEC2, IQSEC3, IRAG1, IRAK1, IRF2BPL, IRS1, ISCU, ISLR, ITGA2, ITGA9, ITGB1BP1, ITGB8, ITM2B, ITPR1, ITPRID2, ITPRIP, ITPRIPL2, IVD, IVNS1ABP, IWS1, JADE1, JADE2, JAG1, JAGN1, JAZF1, JMJD1C, JMJD6, JMY, JPH1, JUN, KANSL1L, KAT6A, KATNBL1, KBTBD12, KBTBD2, KCNA1, KCNA4, KCNA6, KCNAB2, KCNB1, KCNC3, KCNH1, KCNIP1, KCNJ16, KCNJ2, KCNK10, KCNK2, KCNMA1, KCNQ5, KCTD20, KCTD5, KDM2B, KDM4D, KDM5A, KDM5B, KDSR, KEAP1, KIAA0232, KIAA0408, KIAA0825, KIAA1549, KIF13A, KIF1B, KIF6, KIRREL1, KIT, KLF12, KLF3, KLF4, KLF6, KLF7, KLF9, KLHL13, KLHL14, KLHL29, KLHL34, KLRC4-KLRK1, KLRK1, KMT2A, KMT2E, KMT5C, KNG1, KPNA3, KRAS, KRT38, KRT40, KRT81, KRT9, KRTAP13-1, KRTAP3-2, KRTAP4-11, KRTAP4-8, KRTAP4-9, L3MBTL3, LAMP1, LAMP2, LAMTOR3, LARP1, LCA5, LCOR, LCORL, LDLRAD2, LDLRAD4, LDOC1, LEPROT, LGALS3BP, LGALSL, LGR4, LHX9, LIN9, LINGO2, LIX1L, LMAN1, LMBR1, LMBRD1, LMOD1, LNPK, LONRF2, LPCAT2, LPGAT1, LRATD1, LRATD2, LRCH2, LRFN1, LRFN5, LRIG2, LRP4, LRP8, LRRC39, LRRC57, LRRTM1, LRRTM3, LRTM2, LSM11, LSM12, LTAP1, LTN1, LUZP1, LVRN, LYSMD4, LZTS3, M6PR, MACC1, MAGEB18, MAGT1, MAJIN, MAL2, MALT1, MAML2, MAP10, MAP2, MAP2K4, MAP3K1, MAP3K19, MAP3K2, MAP3K7, MAP3K8, MAP4K3, MAP7D3, MAPK1, MAPK1IP1L, MAPK4, MAPK6, MAPK8, MAPRE1, MARCKS, MARK1, MAST3, MAST4, MBD2, MBNL2, MBNL3, MBTD1, MCFD2, MCTP2, MDGA2, MDH2, MDM2, MDM4, MECP2, MED1, MED12L, MED14, MED19, MEDAG, MEF2C, MEGF10, MEIS2, MET, METTL14, METTL4, MEX3A, MEX3C, MFN2, MGAT3, MGAT4A, MGP, MID2, MIER3, MINDY2, MKRN1, MKX, MLF1, MLIP, MLLT10, MLLT3, MLXIP, MMAA, MMAB, MMD, MMD2, MMEL1, MMGT1, MMP14, MMP16, MMP19, MMP28, MNS1, MOB3B, MOGS, MOSPD1, MOXD1, MPP2, MPRIP, MRGBP, MROH2A, MRPL35, MRS2, MSI1, MSI2, MSL2, MTCP1, MTF1, MTFR1, MTM1, MTMR10, MTMR2, MTMR3, MTMR7, MTO1, MTOR, MTPAP, MTPN, MTSS1, MUC17, MUCL3, MYCN, MYH9, MYL10, MYLIP, MYO18A, MYO5A, MYO6, MYO7A, MYRIP, MZF1, N4BP1, N4BP2, NAA15, NADK2, NAIP, NAP1L5, NAPEPLD, NASP, NAV1, NAV2, NAV3, NBEA, NBN, NBR1, NCALD, NCOA7, NDC1, NDFIP2, NDNF, NDRG4, NDUFA10, NECAP1, NECTIN1, NEDD1, NEDD4L, NEGR1, NEK7, NEMP1, NEO1, NETO1, NETO2, NEU1, NEURL1, NEURL4, NEUROD1, NEUROG2, NEXMIF, NF2, NFAT5, NFIA, NFRKB, NFYB, NGF, NGLY1, NHLH2, NHLRC2, NHLRC3, NIBAN3, NKAP, NKX3-1, NLGN1, NNAT, NOL4, NOVA1, NOVA2, NPAS2, NPAS3, NPAT, NPNT, NPPA, NPTXR, NPY1R, NR1D2, NR2C2, NR6A1, NRARP, NRG1, NRIP1, NRK, NRP1, NRXN1, NSD1, NSUN2, NT5DC3, NTPCR, NUDT19, NUDT4, NUFIP2, NUMB, NUP160, NUP50, NXNL2, NXPH1, NXPH2, NXT1, OAZ2, OGA, OGN, ONECUT2, OPA3, OR10W1, OR2L13, OSBP, OSBPL6, OSBPL8, OTUD4, OXSR1, P4HA1, PACS1, PAFAH1B1, PAFAH1B2, PAK3, PAK5, PALLD, PALM, PANK1, PANK3, PAOX, PAPPA, PAQR3, PAQR8, PARD3B, PARM1, PARP3, PARP8, PAX3, PAX5, PAX6, PAX9, PAXBP1, PBRM1, PBX1, PC, PCDH10, PCDH17, PCDH19, PCDH8, PCDHB12, PCLO, PCNX1, PCNX4, PCYT1B, PDAP1, PDCD1LG2, PDE10A, PDE3A, PDE4B, PDE4D, PDIA6, PDPK1, PDS5B, PDZD2, PDZD8, PEG10, PELI1, PELI2, PEX11A, PEX11B, PFN2, PFN4, PGF, PGM2, PGM3, PHC3, PHF1, PHF19, PHF20, PHF20L1, PHF21A, PHF24, PHF6, PHF8, PHIP, PHKG2, PHLPP2, PHTF2, PHYHIPL, PI15, PIAS2, PIBF1, PID1, PIEZO2, PIGM, PIGR, PIM1, PIP5K1B, PIPOX, PISD, PITPNC1, PITPNM3, PITX2, PKD2, PKN2, PKP1, PKP4, PLA2G15, PLA2R1, PLAG1, PLAGL1, PLAGL2, PLCB4, PLEKHA3, PLEKHG2, PLEKHJ1, PLEKHM1, PLEKHM3, PLGRKT, PLK2, PLOD2, PLP1, PLPP6, PLPPR4, PLSCR4, PLXDC2, PLXNA2, PMPCB, PNISR, PNMA1, PNPLA8, POFUT2, POLR2G, POM121C, POMGNT1, POU2F3, PPARGC1B, PPM1D, PPP1R11, PPP1R2, PPP1R8, PPP2R2A, PPP3CB, PPP4R1, PPP4R3A, PPP6C, PPP6R1, PPTC7, PRDM11, PRDM16, PREX1, PREX2, PRH1-TAS2R14, PRIM2, PRKAA2, PRKCE, PRKCG, PRORP, PROX1, PRR14L, PRR3, PRRG1, PRRG3, PRRG4, PRTG, PRUNE1, PRXL2A, PSD3, PSMB5, PSME4, PTBP3, PTEN, PTGES3L, PTGFRN, PTHLH, PTK2, PTK6, PTN, PTPN13, PTPN14, PTPN4, PTPRB, PTPRE, PTPRG, PUM2, PURB, PURG, PWP1, PYM1, QKI, RAB11FIP2, RAB21, RAB22A, RAB30, RAB33B, RAB5C, RAB8B, RABEP1, RACGAP1, RAD18, RAD54B, RAD9A, RAG1, RALA, RALGAPB, RAN, RANBP10, RAP1A, RAP1GDS1, RAP2C, RAPGEFL1, RARB, RARG, RASGEF1B, RASGRF2, RB1CC1, RBFA, RBFOX2, RBL1, RBM14-RBM4, RBM15, RBM15B, RBM3, RBM34, RBM38, RBM39, RBM4, RBMS2, RBMS3, RBMY1E, RBMY1F, RBPJ, RC3H1, RC3H2, RCN2, RECK, RECQL5, REEP1, REEP3, REL, RELCH, RETREG1, RFWD3, RFX3, RGL1, RGMB, RGPD4, RGPD5, RGPD6, RGPD8, RGS6, RHOBTB3, RHOQ, RICTOR, RIMS3, RIMS4, RIPK4, RIPOR3, RLIM, RMI1, RNF111, RNF112, RNF128, RNF130, RNF180, ROBO1, ROR1, RORA, RPL10, RPL15, RPP30, RPRM, RPS3, RPS6KA2, RPS6KA4, RPS6KA5, RPUSD1, RRAGB, RRAGD, RRAS, RRAS2, RRN3, RSF1, RTCA, RTL3, RTL9, RTN3, RTN4IP1, RTN4R, RUBCN, RUFY2, RUNX1, RUNX2, RYBP, RYR2, S1PR2, SACK1H, SACS, SAMD4A, SAMD4B, SAMD5, SAR1A, SAR1B, SATB2, SAXO2, SBF2, SCAI, SCAMP2, SCAPER, SCIN, SCN1A, SCN2B, SCN7A, SCN8A, SDE2, SDK2, SEC14L1, SEC14L3, SEC23IP, SEC24C, SEC61A2, SEC63, SEH1L, SEMA3A, SEMA4A, SEMA5A, SEMA6A, SEMG1, SEPHS1, SERF1B, SERF2, SERINC5, SERPINB10, SERPINB8, SERPINB9, SESN3, SESTD1, SETD3, SETD6, SF3B4, SFMBT1, SFPQ, SFRP2, SFT2D2, SGCZ, SGIP1, SGK2, SGPP1, SH3BP4, SH3BP5, SH3GL3, SH3KBP1, SH3RF1, SHANK3, SHISA7, SHISA9, SHQ1, SHROOM3, SHTN1, SIAH2, SIKE1, SIN3B, SIX4, SLAIN1, SLAIN2, SLC10A3, SLC11A2, SLC12A1, SLC12A2, SLC13A3, SLC16A2, SLC16A4, SLC17A6, SLC18A2, SLC19A3, SLC1A1, SLC22A10, SLC24A4, SLC25A12, SLC25A25, SLC25A27, SLC25A3, SLC26A1, SLC30A4, SLC30A6, SLC35D1, SLC37A2, SLC39A1, SLC40A1, SLC44A1, SLC4A4, SLC6A12, SLC8A1, SLC9A6, SLC9A9, SLIT2, SMAD4, SMAD6, SMAD7, SMAD9, SMAP1, SMARCA2, SMARCE1, SMG1, SMIM43, SMOX, SMS, SNAI1, SNIP1, SNRK, SNTG1, SNU13, SNX12, SNX22, SNX30, SOBP, SOCS3, SOCS7, SORBS3, SORD, SORT1, SOS1, SOX21, SOX5, SOX6, SP1, SP4, SPAG9, SPARC, SPATS2L, SPIN1, SPOCK1, SPPL3, SPRED1, SPRED3, SPRYD3, SPTBN1, SPTBN4, SREK1, SRF, SRP72, SRPRA, SRSF1, SRSF10, SRSF11, SRSF2, SRSF4, SRSF6, SRSF7, SRY, SSBP1, SSBP3, SSR1, ST3GAL2, ST6GAL1, ST6GALNAC3, ST8SIA5, STAG1, STAM2, STARD13, STAT5B, STAU1, STEEP1, STK17B, STK38L, STRBP, STRIP2, STRN3, STX17, STXBP5, STYK1, SURF6, SUSD5, SUSD6, SUZ12, SVOPL, SYDE1, SYNJ1, SYNPR, SYPL2, SYT1, SYT14, SYT17, TAB2, TAB3, TACC1, TADA1, TAF5, TAF7, TAFA2, TANGO2, TAOK1, TBC1D14, TBC1D20, TBC1D23, TBC1D8B, TBC1D9, TBCA, TBL1XR1, TBL2, TBR1, TBX1, TBX3, TBX4, TBX5, TCEAL6, TCF15, TCF4, TCF7, TCF7L2, TCP11X2, TDRD1, TDRKH, TEAD1, TENM2, TENM3, TENT2, TENT4B, TENT5A, TET1, TET2, TET3, TEX14, TFAP2A, TFAP2C, TFAP4, TFCP2L1, TFRC, TGFBR3, TGIF1, TGIF2, THRB, THSD7A, TIAM1, TJP1, TLCD2, TLK1, TLN2, TM9SF3, TMBIM6, TMC5, TMCC1, TMED3, TMED7, TMEFF1, TMEM106B, TMEM108, TMEM120B, TMEM127, TMEM135, TMEM164, TMEM169, TMEM170B, TMEM176B, TMEM181, TMEM192, TMEM212, TMEM245, TMEM25, TMEM255A, TMEM33, TMEM41A, TMEM41B, TMEM52B, TMEM59, TMEM63B, TMEM65, TMF1, TMIE, TMLHE, TMPRSS11B, TNFSF11, TNFSF15, TNFSF4, TNPO1, TNRC6A, TNRC6B, TOB1, TOB2, TOGARAM1, TOLLIP, TOMM40, TOMM5, TOR1AIP2, TOR1B, TOX3, TPD52, TPM3, TPPP, TPST1, TRA2B, TRABD2B, TRAF6, TRAK2, TRAM1, TRAPPC8, TRIB2, TRIL, TRIM13, TRIM2, TRIM36, TRIM41, TRIM66, TRIO, TRMT10A, TRMT9B, TRO, TRPC1, TRPS1, TRPV3, TSC22D1, TSC22D2, TSLIG2, TSPAN5, TTC14, TTC29, TTK, TTPA, TTPAL, TTYH1, TTYH3, TUBB4A, TUT7, TXLNG, TXNDC12, TXNDC8, TXNIP, TYR, UBE2A, UBE2E1, UBE2E3, UBE2G1, UBE2I, UBE2Q1, UBE2V1, UBE3A, UBE3B, UBE4A, UBE4B, UBN2, UBR1, UBR3, UBR7, UCHL5, UMAD1, UNC13B, UNC80, UPF1, UPF3B, UPP2, UQCC3, URM1, USF1, USH2A, USP12, USP15, USP24, USP27X, USP32, USP35, USP37, USP42, USP46, USP49, USP53, USP6, USP6NL, USP7, USP9X, UVSSA, VAMP2, VAMP3, VANGL1, VAPA, VAPB, VASH1, VASN, VAT1, VAV2, VAV3, VAX1, VCL, VDAC1, VEGFA, VENTX, VEZF1, VGLL3, VLDLR, VPS26A, VPS53, VPS54, VSIG10, VSNL1, VSTM2A, VWDE, WAC, WDR17, WDR33, WDR37, WDR44, WDR47, WFDC6, WLS, WSB1, WTAP, WWC2, XKR6, XPO1, XRN1, XYLT1, YAF2, YAP1, YLPM1, YPEL5, YTHDF1, YTHDF2, YTHDF3, YWHAB, YY1, ZBED11, ZBTB2, ZBTB20, ZBTB26, ZBTB3, ZBTB34, ZBTB39, ZBTB41, ZBTB43, ZBTB44, ZBTB46, ZBTB7A, ZC2HC1C, ZC3H12B, ZC3H12C, ZC3H6, ZC3HAV1, ZCCHC2, ZCCHC3, ZDHHC13, ZDHHC22, ZDHHC9, ZEB1, ZEB2, ZFAND3, ZFAND5, ZFHX4, ZFP14, ZFP36L1, ZFP37, ZFP41, ZFP91, ZFR2, ZFYVE26, ZHX1, ZIC3, ZIC5, ZKSCAN2, ZMYM1, ZMYM2, ZMYND11, ZNF124, ZNF135, ZNF174, ZNF197, ZNF213, ZNF214, ZNF217, ZNF264, ZNF275, ZNF280D, ZNF322, ZNF326, ZNF345, ZNF347, ZNF354B, ZNF367, ZNF385A, ZNF385B, ZNF423, ZNF490, ZNF512B, ZNF529, ZNF540, ZNF578, ZNF582, ZNF618, ZNF649, ZNF652, ZNF709, ZNF713, ZNF770, ZNF785, ZNF787, ZNF800, ZNF805, ZNF816-ZNF321P, ZNF827, ZNF839, ZNF845, ZNF850, ZNF99, ZNFX1, ZNG1A, ZNG1B, ZNG1E, ZNG1F, ZNRF3, ZRANB1, ZSCAN12, ZSCAN31, ZSWIM3, ZSWIM6, ZWILCH, ZZZ3
Column: Table_2.xlsx-Hoja1-Unnamed_1
Caption: T. cruzi vs. T. gondi. The target genes of the DEMs are shown in **Supplementary Table 2**  Click here for additional data file

Paper: PMC7677230
